Paper: PMC5126097
Gene lists read by software from the paper's tables and supplementary files (Rummagene). Names were converted to human gene symbols, whatever the organism studied; row order is not kept.

Column: mmc1.docx-0-β_-actin
Caption: Table S1List of primers used for real-time polymerase chain reaction
Genes (5): CD34, CRIM1, CSPG4, MCAM, NCAM1
